Paper: PMC12520974 (part 1 of 3)
Source: Rummagene, which extracts columns of genes from supplementary tables. Genes are given as human symbols even where the study used another organism, and not in the table's order.

Column: 44161_2025_709_MOESM2_ESM.xlsx-Fig_1j-Fig_1j_Normalized_counts_of_high_variable_genes_used_in_the_heatmap_between_non-ischemic_and_PAD_pseudobulk_samples
Genes (278): A4GALT, ABCA6, ABHD16A, ACSL1, ACTC1, ADGRE2, ADH1A, ADIPOQ, ADRB1, AJAP1, ALOX15B, APCDD1L, AQP9, AREG, ARL6IP1, ASCC3, ASPM, BATF2, BAZ1A, BCHE, BMP4, BMP6, C19orf33, CASP12, CBLN4, CCDC74B, CCDC85A, CCDC89, CCT5, CCT6A, CD3E, CD3G, CDH11, CDV3, CENPW, CHI3L1, CHRNG, CIDEC, CLCA2, CLDN4, CLEC14A, CNN1, CNTN1, COCH, COLGALT2, CP, CRIP1, CRYBB2, CSF3R, CSTA, CTNND1, CTPS1, CYP19A1, DAGLA, DDX21, DERL3, DGAT2, DISC1, DLL4, DMXL2, DNAAF1, DNAJC2, E2F3, EDA, EFCC1, EIF4G1, ENTPD2, EPB41L1, ERVW-1, ETV1, FADS2, FAM221A, FCN3, FLVCR2, FMO3, FOXC1, FPR1, FPR2, FUT1, FXYD2, FXYD6, GAPT, GART, GDPD1, GHDC, GLDN, GLYATL2, GNL2, GNL3, GPATCH4, GPC3, GPIHBP1, GSPT1, GTPBP4, HADHA, HAS3, HIPK3, HK2, HMSD, HNRNPAB, HOXB5, HOXB6, HS3ST2, HSPA4, HSPG2, HTRA3, ICOSLG, IDO1, IFITM1, IGF1R, IGFN1, IGLL5, IL15RA, IL18RAP, ING4, INMT, ISM1, KBTBD3, KCNK3, KCNMB4, KCNS3, KERA, KIF25, KL, KLHL13, KLRB1, LARP4, LARS1, LILRA1, LILRB2, LILRB3, LIPE, LIPN, LMNB1, LRFN1, LRRC55, MAB21L1, MAD2L1BP, MAMDC2, MAP4K2, MEFV, MGAM, MICB, MINDY1, MIS18BP1, MLLT3, MME, MMP16, MMP19, MOB3B, MT-ND6, MYBL2, MYOM3, MYZAP, NAMPT, NCAPG, NCS1, NDRG4, NEB, NEIL3, NFAM1, NGFR, NLN, NLRC4, NME1, NOP14, NPAS3, NRG1, NSF, NSUN7, NT5DC3, NTF3, NTRK2, NUPR1, NXPH3, OR7C1, OXSR1, P2RX1, P2RY14, PAICS, PAM16, PCDH11X, PCDH12, PCYOX1, PDGFB, PDZD2, PDZRN4, PGLYRP1, PHOSPHO1, PITX1, PKIB, PKNOX1, PLA2G7, POLR2J3, POLR3D, PPFIA1, PPOX, PPT2, PRUNE2, PSPC1, PSTPIP2, PTCH2, PTGDR2, PTGDS, PTPN11, PTX3, PUS7, PZP, RAB30, RASD2, RASSF1, REEP2, RET, RETN, RETREG1, RFTN2, RHOJ, RHPN2, RIN2, RNASE2, RNASE4, RPP21, RRS1, RUNDC3B, S100A8, S100A9, SAMSN1, SCLT1, SCN7A, SCN9A, SERBP1, SHISAL1, SIPA1L1, SLC11A1, SLC14A1, SLC16A12, SLC26A4, SLC40A1, SLC43A1, SLC48A1, SLC7A10, SLC9C1, SLIT2, SMARCC1, SMOC1, SPAAR, SPAG17, SPON1, SPP1, ST14, SUGCT, SUPT4H1, SYNCRIP, TCF4, TCTN2, TEKT4, THEM6, TIMCC, TLL2, TMEM132A, TOP2A, TPCN1, TPM4, TPX2, TRIM16, TRIM50, TRMT6, TSLIG3A, TTLL10, TUT7, UBA7, UBASH3B, URB2, VCAN, VOPP1, VSIG2, WNT5B, ZNF683

Column: 44161_2025_709_MOESM2_ESM.xlsx-Fig_2c-Fig_2c_Marker_genes_used_in_the_heatmap_for_each_EC_subpopulation
Genes (1596): AAK1, ABCB1, ABCD4, ABCG2, ABHD17A, ABHD17B, ABI2, ABI3BP, ABLIM3, ACACB, ACADM, ACADVL, ACAT1, ACE, ACKR1, ACKR2, ACTB, ACTG1, ACTN1, ADAM10, ADAM15, ADAMTS1, ADAMTS4, ADD1, ADD3, ADGRA2, ADGRF5, ADGRG6, ADGRL2, ADGRL4, ADIRF, ADM, ADM5, ADRA2C, AFAP1L2, AFF4, AGPAT1, AGTRAP, AHI1, AHNAK2, AIF1L, AIG1, AKAP12, AKAP13, AKR1C1, AKR1C2, AKR1C3, AKT3, ALDH1A2, ALDH2, ALDH3A2, ALKBH7, AMD1, ANAPC16, ANAPC5, ANGPT2, ANKDD1A, ANKRD12, ANP32B, ANTXR2, ANXA1, ANXA2, ANXA3, ANXA4, ANXA5, AP2A2, AP2M1, APH1B, APLP2, APOD, APOL6, APOLD1, APP, APRT, AQP1, ARHGAP17, ARHGAP26, ARHGDIB, ARHGEF12, ARHGEF2, ARID4B, ARID5B, ARL15, ARL2, ARL4A, ARL5B, ARL6IP1, ARL6IP4, ARL6IP5, ARLN, ARMH4, ARPC1A, ARPC1B, ARPC2, ARPC3, ARPC5, ARRDC3, ART4, ASGR1, ASPH, ASS1, ATF3, ATF4, ATF7IP, ATOH8, ATP11C, ATP13A3, ATP1A1, ATP2A3, ATP2B1, ATP2B4, ATP5F1E, ATP5IF1, ATP5MC2, ATP5MC3, ATP5ME, ATP5MG, ATP5MJ, ATP5MK, ATP5PF, ATP5PO, ATP6V0B, ATP6V0E1, ATP6V1F, ATP6V1G1, ATP7B, ATP8A1, ATP8B1, ATRAID, BAALC, BACE2, BAG3, BBLN, BCAM, BCAP31, BCAR1, BCL7C, BDP1, BEX3, BEX4, BHLHE40, BHMT2, BID, BIRC3, BMP2K, BMP4, BMPR2, BMX, BORCS7, BRD10, BRI3, BRK1, BST2, BTBD3, BTF3, BTG1, BTG2, BTNL9, BZW1, C11orf58, C11orf96, C12orf57, C12orf75, C17orf58, C19orf33, C19orf53, C1QBP, C1QTNF9, C1orf198, C1orf54, C2CD4B, C6orf141, C7, CA4, CALCOCO1, CALCRL, CALD1, CALM2, CALR, CALU, CAMK1, CAMKK2, CAMLG, CAND1, CARHSP1, CASK, CAST, CAT, CAV2, CAVIN2, CAVIN3, CBR3, CBX5, CCDC102B, CCDC141, CCDC186, CCDC47, CCDC69, CCDC71L, CCDC80, CCDC85A, CCDC85B, CCDC88A, CCL14, CCL2, CCL21, CCL28, CCN1, CCN2, CCND1, CCNI, CCNY, CCT4, CCT5, CD109, CD151, CD200, CD300LG, CD320, CD36, CD47, CD55, CD59, CD63, CD79B, CD81, CD82, CD9, CD93, CDC25B, CDC42, CDC42BPA, CDC42EP1, CDC42EP4, CDC42EP5, CDH5, CDK19, CDK2AP1, CDK2AP2, CDKL1, CDKN1A, CDKN1C, CDV3, CEBPD, CELF1, CELF2, CENPC, CEP350, CERS6, CERT1, CFAP36, CFH, CFI, CFL1, CFL2, CHCHD10, CHCHD2, CHD6, CHMP2A, CHRDL1, CHST12, CHST15, CIAO2B, CIB1, CIRBP, CISD1, CITED4, CKS1B, CLDN5, CLEC14A, CLEC2B, CLIC1, CLIC4, CLIC5, CLK1, CLMN, CLTA, CLTB, CLU, CMIP, CMTM3, CMTM8, CNKSR3, CNN3, CNOT1, COBLL1, COL15A1, COL6A2, COL8A1, COLEC12, COMMD6, COMT, COPA, COPE, COPS9, CORO1C, COX17, COX4I1, COX5B, COX6A1, COX6B1, COX6C, COX7A1, COX7A2, COX7A2L, COX7B, COX7C, COX8A, COXFA4, CPAMD8, CPE, CPVL, CPXM2, CREB5, CRHBP, CRIM1, CRIP1, CRIP2, CRTAC1, CRTAP, CRYBG3, CSF2RB, CSRNP1, CSRP2, CST3, CSTB, CTDSPL, CTHRC1, CTNNAL1, CTNNBIP1, CTSC, CTSD, CTSH, CTSL, CTSS, CTSZ, CTTNBP2NL, CUEDC2, CUTA, CX3CL1, CXCL12, CXCL2, CXCL8, CXXC5, CYB5R3, CYB5R5, CYBA, CYP1B1, CYP4B1, CYSLTR1, CYSTM1, CYTH3, CYYR1, DAAM1, DACH1, DAD1, DAPK1, DBI, DBN1, DDIT4, DDR2, DDX10, DDX21, DDX3X, DDX46, DEGS1, DENND2A, DENND3, DEPP1, DHRS3, DIAPH2, DIPK1B, DIPK2B, DIXDC1, DKK3, DLC1, DLG1, DLGAP4, DLL4, DMAC2L, DMKN, DMTN, DNAJA1, DNAJB1, DNAJB4, DNASE1L3, DNM1L, DNPH1, DOC2B, DOCK11, DOCK5, DOCK9, DPEP2, DPP4, DPYSL3, DSP, DSTN, DUSP1, DUSP23, DUSP5, DUSP6, DYNLL1, DYNLRB1, DYSF, EBPL, ECE1, ECSCR, EDF1, EDN1, EDNRB, EEF1B2, EEF1D, EEF2, EEIG1, EFCC1, EFEMP1, EFNA5, EFNB2, EGLN3, EGR1, EHD2, EHD4, EID1, EIF2A, EIF2AK2, EIF3B, EIF3D, EIF3E, EIF3F, EIF3G, EIF3H, EIF3I, EIF3K, EIF3L, EIF3M, EIF4B, ELK3, ELMO1, ELN, ELOB, EMCN, EMILIN1, EMP1, EMP3, ENAH, ENDOD1, ENG, ENOSF1, ENPP2, ENSA, ENTPD1, ENTREP1, ENY2, EPAS1, EPB41L2, EPB41L3, EPHX1, EPS15, EPS8, ERC1, ERH, ERICH1, ERP29, ERRFI1, ESAM, ESD, ESYT2, ETFB, ETHE1, ETS2, EXOC1, F2R, FABP4, FABP5, FAM107A, FAM107B, FAM110D, FAM13C, FAM174B, FAM241A, FAM3C, FAM89A, FAU, FBL, FBLN2, FBLN5, FBN1, FCGR2A, FCGRT, FDPS, FERMT2, FGF2, FGL2, FHL2, FILIP1L, FIS1, FKBP11, FKBP1A, FKBP5, FLI1, FLNA, FLNB, FLNC, FLOT1, FLRT2, FLT1, FLT4, FMO2, FMOD, FN1, FNBP1L, FNDC3B, FOS, FOSB, FOSL2, FOXC1, FOXC2, FOXN3, FOXP1, FRMD4B, FRMD6, FRYL, FSCN1, FSTL1, FUNDC2, FUS, FUT8, FXYD5, FXYD6, FZD4, G0S2, GABARAPL1, GABARAPL2, GABRA2, GADD45A, GADD45B, GADD45GIP1, GALNT18, GAS7, GASK1B, GATA2, GBP4, GCNT2, GFUS, GGA1, GGT5, GGTA1, GIMAP1, GIMAP4, GIMAP7, GJA4, GJA5, GJC2, GLA, GLG1, GLIPR2, GLIS3, GLT8D2, GLUL, GMFG, GNB2, GNG12, GNG5, GOLGA4, GPATCH2, GPBP1, GPIHBP1, GPM6A, GPX1, GRAP, GRN, GSTO1, GSTP1, GTF3A, GUCY1A1, GUK1, GUSB, GYPC, H1-0, H1-10, H1-2, H1-3, H2AJ, H2AZ1, H3-3A, H4C3, HAPLN3, HAPSTR1, HEBP1, HEBP2, HECW2, HEG1, HES1, HES4, HEY1, HIC1, HIF1A, HINT1, HIPK2, HIPK3, HLA-DMA, HLA-DPA1, HLA-DPB1, HLA-DQA1, HLA-DQA2, HLA-DQB1, HLA-DRA, HLA-DRB1, HLA-DRB5, HMCN1, HMGN3, HNRNPA1, HNRNPAB, HNRNPDL, HNRNPF, HNRNPH1, HNRNPU, HOMER3, HOXD8, HOXD9, HRCT1, HRH1, HS3ST1, HSD17B12, HSP90AA1, HSP90AB1, HSP90B1, HSPA1A, HSPA1B, HSPA8, HSPB1, HSPD1, HSPE1, HSPG2, HSPH1, HTRA1, HYAL2, HYCC1, IARS2, ICAM1, ICAM2, ICAM4, ID1, ID3, IDO1, IER2, IER3, IER5, IFI16, IFI27, IFI27L2, IFI35, IFI44, IFI44L, IFI6, IFIT1, IFIT2, IFIT3, IFITM1, IFITM2, IFNGR1, IFT25, IFT43, IFT57, IGBP1, IGF1, IGF2, IGFBP3, IGFBP4, IGFBP5, IGFBP7, IKBKB, IL13RA1, IL1R1, IL32, IL33, IL6, IL6ST, IL7, IMPDH2, INO80C, INPP4B, INSIG1, IPO11, IQSEC1, IRF1, IRF3, ISG15, ISOC1, ITGA1, ITGA10, ITGA2, ITGA5, ITGA9, ITGB1BP1, ITGB4, ITM2A, ITPKB, ITPKC, ITPR1, ITPR2, ITPRID2, ITPRIPL2, ITSN1, ITSN2, JAG1, JAG2, JAM2, JCAD, JUN, JUNB, JUND, JUP, KANK3, KATNBL1, KBTBD11, KCNMB4, KCNN3, KCTD12, KCTD17, KDELR1, KDR, KHDRBS3, KIAA1671, KLF10, KLF11, KLF2, KLF4, KLF6, KLF7, KLF8, KLF9, KLHL3, KLHL4, KMT2A, KRT18, KRT8, KRTCAP2, KTN1, LAMA3, LAMA4, LAMB2, LAMTOR1, LAMTOR4, LAP3, LAPTM4A, LAPTM5, LARS1, LAYN, LDHA, LDHB, LEPR, LEPROTL1, LFNG, LGALS1, LGALS3, LGALS3BP, LHX6, LIFR, LIMA1, LIMS1, LMCD1, LMNA, LMO2, LOX, LPAR6, LPCAT2, LPCAT4, LPL, LRATD1, LRG1, LRIG1, LRP5, LRPAP1, LRRC1, LRRC15, LRRC32, LRRC75A, LRRFIP1, LRRN4CL, LSM2, LSM6, LSM7, LSR, LTBP1, LTBP4, LTC4S, LY6E, LY96, LYN, LYST, LYVE1, MAF, MAFF, MAGED1, MALL, MALT1, MAML2, MAN1A1, MAOA, MAP1B, MAP1LC3A, MAP1LC3B, MAP3K1, MAP3K8, MAP4, MAP4K2, MAP4K5, MAPK7, MARCHF6, MARCHF7, MARCKS, MARCKSL1, MAST4, MATN2, MBOAT1, MBTPS1, MCAM, MCF2L, MCFD2, MCL1, MCTP1, MCUB, MDFIC, MECOM, MECP2, MED10, MEDAG, MEF2A, MEF2C, MET, METRNL, MFAP2, MFAP4, MGAT1, MGAT4C, MGLL, MGP, MGST2, MGST3, MICAL2, MICAL3, MICOS13, MIDN, MIER2, MIF, MINDY4, MIS18BP1, MKLN1, MLPH, MMP2, MMP28, MMRN1, MMRN2, MORF4L1, MPC1, MPG, MPHOSPH8, MPP7, MPST, MPZL2, MRAS, MRC1, MRFAP1, MRTFB, MSRB3, MSX1, MT-ATP8, MT-ND4L, MT-ND6, MT1E, MT1M, MT2A, MTSS1, MTUS1, MX2, MXD4, MYADM, MYC, MYDGF, MYH10, MYH9, MYL12B, MYL6, MYL9, MYLIP, MYLK, MYO10, MYO5C, MYO9A, MYOF, MYRIP, MYZAP, MZT2A, MZT2B, N4BP1, NAA20, NAA38, NACA, NAMPT, NANS, NAP1L1, NARF, NASP, NBL1, NCOA7, NDRG1, NDUFA1, NDUFA11, NDUFA12, NDUFA13, NDUFAF3, NDUFB11, NDUFB2, NDUFB7, NDUFB8, NDUFC1, NDUFC2, NDUFS6, NDUFS7, NEBL, NECTIN3, NEDD8, NES, NET1, NFAT5, NFATC1, NFE2L1, NFIL3, NFIX, NFKBIA, NFKBIZ, NHERF2, NHP2, NHSL2, NHSL3, NICOL1, NID1, NINJ1, NIPBL, NIPSNAP2, NMNAT2, NNMT, NOL7, NOP10, NOP53, NOSTRIN, NOTCH4, NPC2, NPDC1, NPEPPS, NPM1, NPTN, NR2F1, NR2F2, NR4A1, NR4A2, NRARP, NRDC, NRN1, NRP2, NSA2, NSD3, NT5E, NTAN1, NTN1, NUAK1, NUCKS1, NUCLEOLIN, NUDT14, NUDT4, NXN, OAF, OAZ1, OCIAD2, ODC1, OLFM1, OPTN, ORMDL1, ORMDL2, OSBPL1A, OST4, OSTF1, PABPC1, PACSIN2, PAIP2, PAK2, PALD1, PALM, PAPLN, PAPSS2, PARD6G, PARK7, PARM1, PBX1, PCBD1, PCBP2, PCDH1, PCDH19, PCF11, PCSK5, PCSK6, PDCD4, PDCD6IP, PDE1A, PDE2A, PDE4B, PDGFA, PDIA5, PDLIM1, PDLIM4, PDPN, PDS5B, PEBP1, PECAM1, PEF1, PEPD, PERP, PFDN5, PFN1, PGK1, PGLS, PGM2L1, PGM5, PHACTR2, PHB1, PHF14, PHF20L1, PHF3, PHLDA1, PHLDA3, PHLDB2, PHPT1, PIEZO1, PIEZO2, PIK3C2A, PIK3C2B, PIK3C2G, PIK3CA, PIK3R3, PIM3, PKHD1L1, PKN3, PKP4, PLAC9, PLAGL1, PLAT, PLBD1, PLCB4, PLCE1, PLCG2, PLCXD3, PLEKHA4, PLEKHA7, PLEKHO2, PLIN5, PLLP, PLPP1, PLS3, PLSCR1, PLSCR4, PLVAP, PMEPA1, PMP22, PNPLA2, PNRC1, PODXL, POF1B, POLE4, POLR1D, POLR2F, POLR2I, POLR2L, POMP, POSTN, PPA1, PPARG, PPDPF, PPFIBP1, PPIA, PPIC, PPL, PPP1R14A, PPP1R14B, PPP1R15A, PPP1R2, PPP1R9A, PRCP, PRDM2, PRDX1, PRDX2, PRDX4, PRDX5, PRELID1, PREX1, PREX2, PRKAA1, PRKAA2, PRKAG2, PRKD3, PRKRA, PRKX, PRMT1, PROCR, PROX1, PRR5, PRSS23, PRXL2A, PSMA7, PSMB1, PSMB3, PSMB6, PSMB8, PSMB9, PSME1, PSME2, PTGDR, PTGER4, PTGIS, PTGS2, PTMS, PTPN14, PTPN3, PTPRE, PTPRG, PTTG1IP, PTX3, RAB11A, RAB11FIP1, RAB11FIP5, RAB13, RAB31, RAB3IL1, RAB5C, RAB8A, RAB8B, RABAC1, RAC1, RACK1, RAI14, RALB, RALGDS, RAMP2, RAMP3, RAP1B, RAPGEF1, RAPGEF5, RARRES2, RASA4, RASA4B, RASGRP3, RASSF9, RB1CC1, RBIS, RBM25, RBM3, RBM39, RBM8A, RBMS3, RBP1, RBP7, RBPJ, RBX1, RC3H1, RCAN1, RCSD1, RDX, RECK, REEP1, REEP2, REEP3, REEP5, RELN, REX1BD, REXO2, RFC1, RFLNB, RFTN1, RGCC, RGS16, RGS3, RGS5, RHEB, RHOA, RHOB, RHOC, RHOJ, RHOU, RIF1, RILPL2, RIN2, RNASE1, RNASEH2C, RND1, RNF144B, RNF152, RNH1, RNMT, ROMO1, RPGR, RRAS, RRBP1, RSAD2, RSBN1L, RSL1D1, RSL24D1, RSRP1, RTN4, RWDD1, S100A10, S100A11, S100A13, S100A16, SAP18, SAP30, SARAF, SAT1, SAT2, SAV1, SCAND1, SCARA3, SCARB1, SCARB2, SCN1B, SCN3A, SCN3B, SCN9A, SCNN1B, SDC4, SDCBP, SEC11A, SEC11C, SEC14L1, SEC61B, SEC61G, SELE, SELENOK, SELENOM, SELENOP, SELENOW, SELP, SEM1, SEMA3A, SEMA3D, SEMA3E, SEMA3G, SEMA6A, SEPTIN10, SEPTIN6, SEPTIN9, SERBP1, SERF2, SERP1, SERPINB1, SERPINB9, SERPINE1, SERPINE2, SERTAD1, SERTAD3, SESN3, SET, SF1, SF3B1, SFPQ, SGCE, SGK1, SH2D3C, SH3BGRL2, SH3BGRL3, SH3BP5, SHC1, SHC2, SHE, SHROOM1, SIPA1L2, SIRPA, SIVA1, SKP1, SLC14A1, SLC16A11, SLC1A5, SLC22A23, SLC24A1, SLC25A25, SLC25A3, SLC25A36, SLC25A37, SLC25A5, SLC26A4, SLC2A3, SLC35F6, SLC38A1, SLC38A2, SLC3A2, SLC41A1, SLC41A3, SLC43A3, SLC6A6, SLC7A1, SLC8A1, SLCO2A1, SLCO2B1, SLPI, SMAD1, SMAD9, SMAGP, SMARCA2, SMDT1, SMIM10L1, SMIM19, SMS, SMYD2, SNCA, SNCG, SNRNP200, SNRPB, SNRPD1, SNRPD2, SNRPE, SNRPF, SNTB2, SNU13, SNX2, SNX3, SOCS2, SOCS3, SOD1, SOD2, SORBS2, SOS1, SOX13, SOX17, SOX18, SOX4, SOX7, SPAG9, SPATA13, SPCS1, SPECC1, SPHK1, SPOCK2, SPPL2A, SPRY1, SPTAN1, SPTLC2, SQSTM1, SRGAP3, SRGN, SRI, SRP14, SRRM2, SRSF3, SRSF4, SRSF7, SRSF9, SSB, SSBP3, SSR2, SSR4, SSTR1, ST13, ST6GAL1, ST6GALNAC3, ST8SIA6, STAB2, STAG1, STARD9, STC1, STIM2, STING1, STMN1, STOM, STON2, STOX2, STX7, STXBP6, SULF1, SULF2, SUMO2, SUMO3, SVBP, SVIL, SYF2, SYNJ2, SYNM, SYNPO, SYPL1, SYT1, SYT11, TACC1, TAF1D, TAGLN, TAGLN2, TAMALIN, TANC2, TAOK1, TBCA, TBX1, TBX3, TC2N, TCEAL4, TCEAL9, TCF15, TCF25, TCFL5, TCIM, TCN2, TCTN3, TEK, TESC, TEX264, TFF3, TFPI, TFPI2, TGFBR2, TGFBR3, TGFBRAP1, TGM2, THBD, THOC2, THSD7A, TIAM1, TIE1, TIFA, TIMM13, TIMP1, TIMP2, TIMP4, TINAGL1, TIPARP, TIPE1, TIPE3, TLE1, TLE4, TLE5, TLL1, TLN1, TM4SF1, TM6SF1, TM9SF3, TMA7, TMBIM1, TMED3, TMEM100, TMEM14C, TMEM204, TMEM205, TMEM219, TMEM255B, TMEM256, TMEM258, TMEM273, TMEM47, TMEM50A, TMEM63A, TMEM70, TMEM88, TMEM98, TMOD1, TMOD3, TMPO, TMT1A, TMX4, TNFAIP3, TNFRSF10D, TNFRSF11A, TNFRSF14, TNFRSF1A, TNFRSF4, TNFSF12, TNXB, TOMM20, TOMM7, TP53I11, TPCN1, TPD52L2, TPM4, TRA2A, TRA2B, TRAPPC6A, TRIB1, TRIM16, TRIM25, TRIM38, TRIOBP, TRIP12, TRIR, TRMT112, TRMT9B, TSC22D1, TSC22D3, TSHZ2, TSPAN12, TSPAN13, TSPAN15, TSPAN18, TSPAN2, TSPAN4, TSPAN5, TSPAN7, TSPO, TTC19, TTN, TUBA1A, TUBA1B, TUBA4A, TUBB, TUBB2A, TUBB4B, TUBB6, TUSC3, TXN, UBA2, UBA52, UBB, UBE2D3, UBE2L6, UBL5, UBXN1, UCP2, UFC1, UGP2, UNC5B, UPF2, UPP1, UQCC2, UQCR10, UQCR11, UQCRB, UQCRC2, UQCRH, UQCRQ, USHBP1, USP16, USP31, USP33, USP53, USP54, USP8, UTRN, UVRAG, UXT, VAMP2, VAMP3, VAMP5, VAMP8, VASP, VAV3, VCAM1, VCAN, VCL, VDAC2, VEGFA, VEGFB, VEGFC, VGLL4, VPS13A, VPS13C, VPS28, VPS29, VPS35L, VSIR, WARS1, WDR54, WFS1, WLS, WWP1, WWTR1, XAF1, YBX1, YBX3, YES1, YPEL2, YWHAB, YWHAE, YWHAH, YWHAZ, ZBED11, ZBTB20, ZDHHC14, ZDHHC17, ZFAND5, ZFHX3, ZFP36, ZFP36L1, ZFP36L2, ZFYVE21, ZNF292, ZNF326, ZNF385D, ZNF462, ZNF467, ZNF521, ZNF706, ZNF91, ZNHIT1

Column: 44161_2025_709_MOESM2_ESM.xlsx-Fig_2h-Fig_2h_Marker_genes_used_in_the_heatmap_for_each_non-ischemic_vs_PAD_EC_subtype_comparison
Genes (413): ABLIM3, ACE, ACKR1, ACTA2, ACTG1, ACTN2, ADAMTS1, ADAMTS9, ADGRA2, ADGRF5, ADM5, AHR, AKAP12, AKR1C3, ANKRD29, ANXA2, ANXA3, APOLD1, ARID5B, ARL4A, ARL6IP1, ARRDC2, ATF4, ATP1B3, ATP2B4, ATP5F1D, ATP5F1E, ATP8B1, BHLHE40, BIRC3, BMP4, BRD2, BSG, BST2, BTG1, BTN3A2, BTNL9, C19orf33, C2CD4B, CA3, CA4, CAT, CAVIN1, CCDC141, CCDC85B, CCL14, CCN1, CCNI, CCSER2, CD151, CD300LG, CD36, CD63, CD82, CD9, CDC37, CDC42BPB, CDC42EP3, CDK6, CDKN1C, CDO1, CEBPD, CIRBP, CLDN5, CLEC2B, CLU, CMYA5, CNN3, COL8A1, COTL1, COX6A2, CP, CRIP1, CRYAB, CSDE1, CSRP3, CST3, CTNNBIP1, CTSF, CXCL12, CYP1B1, CYP4B1, CYYR1, DACH1, DDIT4, DDX21, DEPP1, DES, DKK3, DLL4, DNAJA1, DNAJB1, DSTN, DUSP1, DYNLL1, EDN1, EEF1A2, EEF1B2, EEF2, EFNA1, EFNB2, EGR1, EHD2, EIF2S3, EIF3E, EIF4G1, ELK3, ELN, ENO1, ENO3, EPB41L2, EPB41L3, EPHB4, EPHX1, ERRFI1, ESAM, FADS3, FAM110D, FAM13C, FAM43A, FBLN2, FBN1, FCGRT, FGFR1, FKBP11, FLNA, FLNB, FMO2, FN1, FOSB, FOXN3, FOXP1, FXYD1, FXYD6, GADD45B, GATA2, GBP4, GIMAP1, GIMAP2, GIMAP6, GJA4, GLA, GNAQ, GPIHBP1, GPR146, GPRC5B, GUCY1A1, GUK1, H1-3, HECW2, HEG1, HERPUD1, HES1, HEY1, HIPK2, HLA-DMA, HLA-DMB, HLA-DPA1, HLA-DQA1, HLA-DQB1, HLA-DRA, HLA-DRB5, HMBOX1, HMCN1, HSP90AA1, HSPA1A, HSPA1B, HSPA8, HSPB1, HYAL2, ID1, ID2, ID3, IDO1, IER2, IER5, IER5L, IFIT1, IFITM1, IFITM2, IFNGR1, IGF2, IGFBP2, IGFBP3, IGFBP7, IL1R1, IL33, IL6ST, INMT, INTS6, IQCK, IRF1, ISOC1, ITGA1, ITGB4, ITM2A, JAM2, JUN, JUNB, JUND, JUP, KCTD12, KLF10, KLF11, KLF4, KLHL41, KMT2E, LAMA5, LAMC1, LEPROT, LGALS1, LHX6, LIFR, LMNA, LMO2, LMOD2, LPAR6, LRRC32, LRRC75A, LY6E, MALL, MAP1LC3B, MARCKSL1, MCAM, MCL1, MDH2, MEOX1, MGAT1, MGP, MGST2, MGST3, MIDN, MIF, MLPH, MMP28, MPZL2, MSN, MT-ATP8, MT-ND4L, MT-ND6, MT1A, MT1E, MT1M, MT1X, MT2A, MYBPC1, MYH2, MYH7, MYH9, MYL1, MYL12B, MYL3, MYL6, MYL6B, MYL9, MYO10, MYOT, MYOZ1, MZT2B, NAMPT, NCOA7, NDUFB10, NDUFB2, NDUFS7, NDUFV2, NEB, NES, NFIB, NFKBIA, NFKBIZ, NME1, NNMT, NOTCH4, NPDC1, NR4A2, NRARP, NRN1, NUCLEOLIN, OLFM1, OST4, PARM1, PCBP1, PCBP2, PCDH19, PCF11, PCGF2, PDE2A, PDE4DIP, PDGFB, PDK4, PDLIM1, PDPN, PECAM1, PFN1, PGAM2, PHACTR2, PHLDA1, PHPT1, PIK3C2A, PIK3IP1, PIK3R3, PIM3, PLA2G2A, PLAT, PLCB4, PLCG2, PLEC, PLK2, PLN, PLPP1, PLSCR1, PLVAP, PNISR, PNPLA2, POSTN, PPDPFL, PPFIBP1, PPP1R14B, PPP1R1A, PRSS23, PTGER4, PTPRB, PTTG1IP, RACK1, RAI14, RALGDS, RAMP2, RAPGEF3, RBP1, RBP7, RCAN1, REEP2, RGS3, RHOC, RIGI, RNASE1, RRBP1, RSAD2, S100A1, S100A10, S100A11, SELENOP, SEMA3F, SEMA3G, SERF2, SERPINE1, SERTAD1, SESN3, SKIL, SLC2A3, SLCO2A1, SLN, SMAD1, SMPX, SNCG, SNTB2, SOCS3, SOX18, SOX4, SOX7, SPOCK2, SPRY1, SPTAN1, SPTLC2, SRP14, SRSF7, SSR4, STC1, STK17B, STRIT1, STXBP6, TAGLN, TAMALIN, TCAP, TCIM, TGFBR3, TIMP1, TINAGL1, TM4SF1, TMEM59, TMEM88, TMOD3, TMT1A, TNFSF10, TNFSF9, TNNI1, TNNT1, TPM4, TSPAN12, TSPAN13, TSPAN18, TSPAN7, TTN, TXN, UBB, UGP2, UQCR11, UQCRC2, UQCRFS1, UQCRQ, VAMP8, VCAM1, VCAN, VDAC3, WARS1, XIRP2, YBX1, ZC3HAV1, ZFAND5, ZFP36, ZFP36L1, ZFP36L2, ZNF462

Column: 44161_2025_709_MOESM2_ESM.xlsx-Extended_Data_Fig_4a-Extended_Data_Fig_4a_Marker_genes_used_in_the_heatmap_for_ATF3_4_Capillary_and_Venous_in_non-ischemic_vs_PAD_comparison
Genes (497): A2M, ABLIM3, ACE, ACKR1, ACTA1, ACTA2, ACTB, ACTG1, ADAMTS1, ADAMTS9, ADGRA2, ADGRF5, ADM5, AFDN, AHNAK, AHR, ANKRD29, ANXA2, ANXA3, AP1S2, APLNR, APOLD1, APP, AQP1, AREG, ARID5B, ARL4A, ARL6IP1, ARRDC2, ATF4, ATP1B3, ATP2B4, ATP5F1E, AVPR2, B2M, BAZ2A, BAZ2B, BCAM, BHLHE40, BIRC3, BMP4, BRD2, BSG, BST2, BTG1, BTN3A2, BTNL9, C12orf57, C19orf33, C1R, C1S, C2CD4B, C3, CA3, CALD1, CARD10, CAT, CAVIN1, CCDC80, CCDC85B, CCL14, CCN1, CCN2, CCNI, CD34, CD36, CD63, CD74, CD82, CD9, CD93, CDC42EP3, CDH13, CDH5, CDK6, CDKN1C, CDO1, CDV3, CEBPB, CEBPD, CEMIP2, CEP68, CIRBP, CKM, CLDN5, CLEC2B, CLU, CMYA5, COL1A1, COL1A2, COL3A1, COL6A3, COTL1, CRACR2B, CREB5, CREBRF, CRYAB, CSDE1, CSRP3, CST3, CTNNB1, CTNNBIP1, CXCL12, CXCL14, CYBRD1, CYP4B1, CYYR1, DACH1, DDIT4, DDX17, DDX21, DHRS3, DLL4, DNAJA1, DNAJB1, DSTN, DUSP1, DUSP6, DYNC1I2, DYNLL1, EDN1, EDNRB, EEF1B2, EEF2, EEPD1, EFHD2, EFNA1, EFNB2, EGFL7, EGR1, EHD2, EIF2S3, EIF4A2, EIF5, EMCN, ENG, ENO1, ENO3, EPHX1, ERRFI1, ESAM, F8, FABP5, FAM110D, FAM13C, FAM43A, FBN1, FGD5, FILIP1, FKBP11, FKBP5, FKBP9, FLNA, FLT1, FMO2, FN1, FOSB, FOXN3, FOXP1, FTH1, FXYD6, GADD45B, GALNT15, GAS6, GASK1B, GATA2, GATA3, GBP4, GIMAP1, GIMAP6, GJA1, GLA, GNAQ, GNAS, GNG11, GPIHBP1, GPR146, GPRC5B, GSN, GTF2I, GUK1, H1-10, H1-3, HBP1, HECW2, HES1, HEY1, HIF3A, HIPK2, HLA-A, HLA-B, HLA-DMA, HLA-DQA1, HLA-DRA, HLA-DRB5, HLA-E, HNRNPAB, HNRNPH1, HSD17B11, HSP90AA1, HSPA1A, HSPA1B, HSPA8, HSPB1, HSPG2, HYAL2, ID1, ID2, ID3, IDO1, IER2, IER3, IER5, IER5L, IFIT1, IFITM1, IFITM2, IFITM3, IGF2, IGFBP2, IGFBP3, IGFBP5, IGFBP7, IL1R1, IL33, IL6, IL6ST, INMT, INTS6, IQCK, IRF1, ISOC1, ITGA1, ITGB4, ITM2A, ITM2B, JAM2, JUN, JUNB, JUND, JUP, KCTD12, KLF10, KLF11, KLF4, KLHL24, KMT2E, LAMB2, LAMP1, LDB2, LGALS1, LIFR, LIMCH1, LIMS2, LMNA, LMO2, LPAR6, LRRC75A, LTBP4, LUC7L3, LY6E, MAP1LC3B, MAP3K11, MB, MCAM, MCL1, MEF2C, MGAT1, MGP, MGST3, MIDN, MINDY2, MMP28, MMRN1, MPZL2, MSN, MT-ATP6, MT-ATP8, MT-CO3, MT-ND1, MT-ND3, MT-ND4L, MT-ND5, MT-ND6, MT1A, MT1E, MT1M, MT1X, MT2A, MX1, MYBPC1, MYC, MYCT1, MYH11, MYH7, MYL11, MYL12A, MYL12B, MYL3, MYL6, MYL6B, MYL9, MYO10, MYOT, MZT2B, N4BP2L2, NAMPT, NEB, NEDD9, NES, NEXN, NFIA, NFIB, NFKBIA, NFKBIZ, NNMT, NR4A2, NRARP, NRP1, NUMA1, OGA, OLFM1, OST4, PCBP1, PCBP2, PCDH12, PCDH19, PCF11, PCGF2, PCMTD2, PDGFB, PDK4, PDLIM1, PECAM1, PFN1, PHACTR2, PHACTR4, PICALM, PIK3IP1, PIK3R3, PIM3, PLA2G2A, PLAT, PLCB4, PLCG2, PLK2, PLSCR1, PLVAP, PLXDC2, PNISR, PNPLA2, PODXL, POSTN, PPFIBP1, PPP1R14B, PPP3CA, PRSS23, PSAP, PSMA7, PTGER4, PTPRB, PTPRM, PTTG1IP, RALGDS, RAMP2, RAPGEF3, RAPGEF5, RASAL2, RBP1, RBP7, RCAN1, RDX, REEP2, RELL1, RGS2, RGS3, RHOC, RIGI, RNASE1, ROBO4, RPGR, RSAD2, RSRP1, RUNX1T1, S100A10, S100A11, S100A6, S100A8, S100A9, SASH1, SELENOM, SELENOP, SELENOW, SEMA6A, SERF2, SERINC3, SERPINE1, SERPINH1, SERTAD1, SESN3, SFRP2, SLC2A3, SLCO2A1, SMAD1, SMPX, SMTN, SNCG, SNTB2, SOCS3, SOD2, SOX17, SOX18, SOX4, SOX7, SPARC, SPARCL1, SPOCK2, SPRY1, SPTBN1, SRP14, SRSF11, SRSF7, SSR4, STARD3, STARD9, STC1, STRIT1, STXBP6, SUN1, SYNE1, SYNE2, SYPL1, TAGLN, TAMALIN, TCF4, TCIM, TGFBR2, TGFBR3, TGM2, THSD1, TIMP1, TINAGL1, TJP1, TM4SF1, TM4SF18, TMEM245, TMEM88, TMOD3, TMSB4X, TMT1A, TMTC1, TNFSF10, TNFSF9, TNNC2, TNNI1, TNNT3, TNRC6B, TP53INP1, TPM2, TPM3, TPM4, TPPP3, TPT1, TSPAN13, TSPAN14, TSPAN18, TSPAN4, TSPAN7, TSPO, TTN, TXN, TXNIP, UBB, UQCRC2, VAMP8, VCAM1, VCAN, VCL, VIM, VWF, WARS1, WNK1, WSB1, XIRP2, YBX1, YPEL3, ZBTB16, ZBTB20, ZC3HAV1, ZEB1, ZFAND5, ZFP36, ZFP36L1, ZFP36L2, ZNF124, ZNF462, ZNF791

Column: 44161_2025_709_MOESM2_ESM.xlsx-Fig_3c-Fig_3c_Differentially_expressed_genes_adjusted_p-value_0_05_between_celastrol_250_nM_and_Vehicle_DMSO
Genes (486): ABCA4, ABCB6, ABHD3, ACKR3, ACP5, ACSL1, ADAMTS15, ADAMTS18, AIF1L, AKR1C1, AKR1C2, AKR1C3, ALDOC, AMIGO3, ANGPTL2, ANKRD1, ANKRD44, ANKRD55, ANKS1A, ANKS6, ANLN, ANO9, ANP32E, ANXA3, APLNR, APOL3, AQP1, ARHGAP11A, ARHGAP24, ARSJ, ASF1B, ATF3, ATOH8, ATP6V0A1, ATP6V0A2, ATP6V0B, ATP6V1B2, AUP1, AURKA, AURKB, BCAM, BCAP31, BCL6B, BIRC3, BIRC5, BLVRB, BMERB1, BTG2, BUB1, BUB1B, C14orf132, C1QTNF1, CA2, CA8, CBS, CBX5, CCDC85C, CCL2, CCL20, CCM2L, CCNA1, CCNA2, CCNB1, CCNB2, CCNF, CCPG1, CD274, CD83, CDC20, CDC25A, CDCA2, CDCA3, CDCA8, CDCP1, CDK6, CDKN3, CENPA, CENPF, CENPM, CENPO, CERS2, CHST15, CHTF18, CIDEB, CIT, CITED4, CKAP2L, CKAP5, CLDN1, CLEC1A, CLEC2B, CLIC2, CMPK2, CNTNAP1, COL15A1, COL25A1, COL4A5, COTL1, CPA3, CPXM2, CREB5, CSF1, CSF2, CTNS, CX3CL1, CXCL1, CXCL10, CXCL11, CXCL12, CXCL2, CXCL3, CXCL5, CXCL6, CXCL8, CXCR4, CYB5R1, CYFIP2, CYGB, CYP1A1, CYTL1, DENND10, DEPDC1B, DEPP1, DESI1, DGCR8, DHH, DHX58, DLGAP5, DOC2B, DTX3L, DUSP4, DUSP8, EBI3, EBPL, EDC4, EDN1, EDNRB, EEIG1, EFNA5, EIF2B2, ELN, EMC3, ENC1, EPS8, EPSTI1, ERVFRD-1, ERVMER34-1, ESPL1, F2RL2, FAM107A, FAM167B, FAM174B, FANCD2, FILIP1L, FKBP11, FKBP4, FMOD, FOXM1, FRMD8, FST, FTH1, FTL, GAB1, GAL3ST4, GAS6, GBE1, GBP1, GCLM, GDF7, GJA1, GLIPR2, GOLGA6L25, GOLT1B, GPAT3, GPRC5A, GPSM2, GSTM3, GSTO1, GTSE1, H1-0, H2AC19, H2AX, H4C11, HAPLN3, HELZ2, HEY1, HIF3A, HM13, HMGA2, HMMR, HMOX1, HSPA12B, HYI, ICAM1, ID1, ID3, IER5, IFI44L, IFIH1, IFIT1, IFIT2, IFIT3, IGFBP3, IL1A, IL2RG, IL32, IL33, IL33R, IL34, IL3RA, IL4I1, IL6, INCENP, INSIG1, IQGAP3, IQSEC3, IRF1, IRF9, IRGQ, ITGA3, ITGB4, JAG1, JAK3, KCND1, KDM8, KIF11, KIF18B, KIF20A, KIF22, KIF23, KIF2C, KIF4A, KIFC1, KLHDC8B, KLHL21, KNL1, KNSTRN, KPNA2, KRT80, KSR1, LAMC2, LAMP3, LAP3, LARP6, LDLRAD4, LFNG, LGALS9, LMNB1, LMNB2, LRG1, LRRC55, LRRTM2, LTB, LURAP1L, LXN, LYSET, MACO1, MAD2L1, MAGI2, MAMDC2, MATN3, MCOLN1, MEGF6, MEOX1, MGST1, MGST2, MKI67, MMP1, MORN2, MPZL2, MRTFB, MX1, MX2, MXD3, MYBL2, MYLIP, NACAD, NCAPD2, NCAPG, NCAPG2, NCAPH, NCEH1, NDC80, NECAB3, NEK2, NEURL3, NF2, NFKB1, NFKB2, NFKBIA, NFKBIE, NMNAT2, NOG, NOTCH4, NOX4, NPC1, NPTX1, NQO1, NQO2, NSD2, NT5DC2, NUAK2, NUF2, NUP210, NUPR1, NUSAP1, OAF, OAS1, OAS2, OAS3, OASL, ODC1, OLFM1, OLFML3, OSGIN1, OTOF, P2RX7, P2RY2, PANX2, PAPLN, PAPPA2, PARP10, PARP9, PBK, PCDH19, PCDH9, PCLAF, PDPN, PELI2, PFKFB2, PGD, PGF, PHF19, PHLDB2, PIK3C2B, PIMREG, PKHD1L1, PKMYT1, PKNOX1, PLA2G4C, PLAT, PLK1, PLK4, PLLP, PLPP2, PLPP5, POLD4, POPDC3, POSTN, POU2F2, PPP1R13B, PRC1, PRND, PRR11, PRSS23, PRXL2A, PSAT1, PSG1, PSG4, PSMB9, PSRC1, PTGR1, PTGS1, PTPRK, PTTG1, RAB6B, RACGAP1, RANGAP1, RASA4, RASA4B, RASSF4, RCAN1, RDH10, RECK, RECQL4, RELB, RENBP, RHOB, RIGI, RND1, RRAGD, RRM2, RSAD2, S100A3, SACK1D, SAMD4A, SAMHD1, SAPCD2, SDC4, SEC11C, SELE, SELP, SEPTIN4, SERPIND1, SHCBP1, SIRPB2, SLC15A3, SLC16A13, SLC16A6, SLC17A5, SLC38A6, SLC3A2, SLC43A1, SLC4A2, SLC6A8, SLC7A11, SLC9A9, SLCO2B1, SMIM14, SMIM3, SOD2, SOX13, SOX7, SPAG5, SPC24, SPHK1, SRXN1, STIL, STRADB, SULT1B1, SURF4, SYT11, TACC3, TALDO1, TBC1D8, TBXAS1, TCIM, TCTA, TFEC, TFPI2, TGFB2, TGIF1, TGM2, TICRR, TKT, TLCD1, TLR2, TMEM217, TMEM38B, TMEM88, TMOD1, TMPO, TNFAIP3, TNFRSF4, TNFRSF6B, TNFSF18, TNIP1, TOP2A, TPRA1, TPX2, TRAF1, TRAF2, TRAF4, TRAM2, TRIB2, TRIL, TRIM14, TRIM59, TRIML2, TRIP13, TROAP, TSPAN11, TTC17, TXN, TXNRD1, TYMS, UBD, UBE2C, UCHL1, UHRF1, UPK3BL1, VCAM1, VLDLR, VSIR, VWCE, WARS1, WDR62, WNK4, WWTR1, XAF1, ZC3H12A, ZDHHC2, ZNF185, ZNF71, ZSCAN31, ZWINT
